Paper: PMC9597470 (part 6 of 11)
Gene lists read by software from the paper's tables and supplementary files (Rummagene). Names were converted to human gene symbols, whatever the organism studied; row order is not kept.

Column: Table_4.XLSX-Neuronal_cell_type_specific-Unnamed_71
Caption: (Voineagu et al., 2011; Werling et al., 2016; Figure 2A, Supplementary Figure 3, and **Supplementary Table 4**)  Click here for additional data file
Genes (27): CD55, CLSTN3, CSMD1, DNAJC6, DPP4, EPHB6, FAM110A, FOXP2, GPR83, GRIA4, GRIK1, KCTD16, LRRC27, MAPK13, NKAIN1, NRG4, PEBP1, RCBTB2, RHOV, RPAIN, RYR2, SCN2B, SLC17A7, SLITRK1, TAMALIN, UNC5D, WDR62

Column: Table_4.XLSX-Neuronal_cell_type_specific-Unnamed_72
Caption: (Voineagu et al., 2011; Werling et al., 2016; Figure 2A, Supplementary Figure 3, and **Supplementary Table 4**)  Click here for additional data file
Genes (27): AFF4, ATP13A2, CCK, CENPV, CHD5, CNTN5, CSTF3, DNM3, EFNA3, ELL2, FDXACB1, FRMD5, FRZB, GRK3, LRRK1, MAP3K5, PAK5, PDGFC, PIP5K1B, SHISA4, SIRPA, SLC44A5, SLC46A3, TAF5, TRERF1, USP49, YWHAB

Column: Table_4.XLSX-Neuronal_cell_type_specific-Unnamed_73
Caption: (Voineagu et al., 2011; Werling et al., 2016; Figure 2A, Supplementary Figure 3, and **Supplementary Table 4**)  Click here for additional data file
Genes (26): AGT, BMP3, CAMK2A, CDC42EP3, CTNND2, DHRS11, DPYSL4, FST, GFRA2, GPR26, GRIN2A, HS6ST2, IQGAP2, JAZF1, KIF24, MCM7, MTSS1, MYRIP, NAPB, NDRG4, NRSN1, RAB3C, RPRM, RPS6KA2, SCN3B, TUBA4A

Column: Table_4.XLSX-Neuronal_cell_type_specific-Unnamed_74
Caption: (Voineagu et al., 2011; Werling et al., 2016; Figure 2A, Supplementary Figure 3, and **Supplementary Table 4**)  Click here for additional data file
Genes (25): ACVR2A, CA7, CACNA1D, CSRNP3, CTSB, CYS1, DPYSL5, EEF1A2, FBLN1, FBXL16, FGF13, FSTL4, GINS1, GPAT4, GPRASP1, GRP, HOOK1, MAPK13, MTSS1, NDRG4, NELL2, NLGN1, SEZ6L2, TLE6, TRHDE

Column: Table_4.XLSX-Neuronal_cell_type_specific-Unnamed_75
Caption: (Voineagu et al., 2011; Werling et al., 2016; Figure 2A, Supplementary Figure 3, and **Supplementary Table 4**)  Click here for additional data file
Genes (27): ARHGAP20, ARHGAP26, ATP8A2, DBN1, DPYSL2, DYNLL2, ELF4, EZH2, FAR2, GABBR2, GRM7, ITPR1, KIAA1549, KLK6, MEIS2, MID2, MT3, MTCL2, MTUS2, MYT1L, NDFIP1, PRKCB, RPH3A, SATB2, SOSTDC1, YJEFN3, ZNF277

Column: Table_4.XLSX-Neuronal_cell_type_specific-Unnamed_76
Caption: (Voineagu et al., 2011; Werling et al., 2016; Figure 2A, Supplementary Figure 3, and **Supplementary Table 4**)  Click here for additional data file
Genes (27): ARG2, ATP6V1B2, DAGLA, DNER, ECE2, GALT, GPC6, GRIK3, GRIN2B, KIF3C, LMO4, MAP2K4, MYCN, NDFIP1, NECTIN3, NOP2, NPTXR, SCTR, SEMA6D, SERPINE2, SLC33A2, SPARCL1, STX1A, TET1, TMEM132D, TPPP3, ZDHHC23

Column: Table_4.XLSX-Neuronal_cell_type_specific-Unnamed_77
Caption: (Voineagu et al., 2011; Werling et al., 2016; Figure 2A, Supplementary Figure 3, and **Supplementary Table 4**)  Click here for additional data file
Genes (26): ALS2, ATP6AP2, BRINP2, BZW2, CACNB4, CDH13, CFL1, DAPK1, EEPD1, EPHB2, GDPD5, GRK3, KCNJ4, KCNQ2, KIF15, MYCN, NCEH1, NEBL, PBX1, PELI3, PLXDC1, RGS6, SCOC, SIAE, TH, ZMAT4

Column: Table_4.XLSX-Neuronal_cell_type_specific-Unnamed_78
Caption: (Voineagu et al., 2011; Werling et al., 2016; Figure 2A, Supplementary Figure 3, and **Supplementary Table 4**)  Click here for additional data file
Genes (26): ABTB3, ATP2B2, BCL11A, DCAKD, DNM1, EGLN3, EPDR1, FMN1, GFRA2, GRM5, GRPR, HTR4, LIN7C, NDST3, PRDM8, PTGIS, PTPRU, RRM1, SCN8A, SLC44A5, SORCS2, TCF4, TMEM255A, TPK1, UNC13C, ZNF483

Column: Table_4.XLSX-Neuronal_cell_type_specific-Unnamed_79
Caption: (Voineagu et al., 2011; Werling et al., 2016; Figure 2A, Supplementary Figure 3, and **Supplementary Table 4**)  Click here for additional data file
Genes (26): CA11, CALB1, CLSTN3, DAPK1, DCBLD1, EIF4A2, ELAVL2, GOLGA7B, GRIN2B, LAMC2, LMO4, LRGUK, MYBL2, NDRG4, NNT, OSTF1, PLPP5, POPDC3, PRKG1, RAB42, RPH3A, SATB2, SIRPA, SLC7A8, TMEM266, TPI1

Column: Table_4.XLSX-Neuronal_cell_type_specific-Unnamed_80
Caption: (Voineagu et al., 2011; Werling et al., 2016; Figure 2A, Supplementary Figure 3, and **Supplementary Table 4**)  Click here for additional data file
Genes (26): CACNA1C, CACNA2D1, CKB, DCLK1, DCLK2, DDX52, DNAJC12, ELAVL2, FBXW7, FSTL5, GALNT18, GP1BB, HLF, HTATIP2, IL17RD, INPP5J, KRTCAP3, L1CAM, MRAP2, NPTX1, PLXNA4, PTPRO, RASGRF2, SOWAHA, SOX12, SYT4

Column: Table_4.XLSX-Neuronal_cell_type_specific-Unnamed_81
Caption: (Voineagu et al., 2011; Werling et al., 2016; Figure 2A, Supplementary Figure 3, and **Supplementary Table 4**)  Click here for additional data file
Genes (26): AARS1, ABCA5, ASXL1, CDH8, CRH, DCN, DLGAP5, ELFN1, EPHA6, FAM110B, GDI1, GPR153, ITPR1, LRRC7, MBP, MFAP3L, NALF2, NCKAP5, PCDH7, POC1A, PPARGC1A, PRKAR2B, SST, SYT4, THY1, TRIM36

Column: Table_4.XLSX-Neuronal_cell_type_specific-Unnamed_82
Caption: (Voineagu et al., 2011; Werling et al., 2016; Figure 2A, Supplementary Figure 3, and **Supplementary Table 4**)  Click here for additional data file
Genes (25): ARHGAP28, ATP5MG, B3GALT1, BCL9, CA11, CTSD, CUX2, DBN1, DEPDC7, DPYSL2, ELMO1, ENO2, GAS2L1, GPR26, MCTP1, NDST3, PAQR8, PRKCB, R3HDM1, RAB3C, SCN1A, SERTM1, TACR1, TRIM67, ZBTB8A

Column: Table_4.XLSX-Neuronal_cell_type_specific-Unnamed_83
Caption: (Voineagu et al., 2011; Werling et al., 2016; Figure 2A, Supplementary Figure 3, and **Supplementary Table 4**)  Click here for additional data file
Genes (25): ADCY2, ARHGAP33, ATP1B1, ATRNL1, BRWD3, CALN1, CBX6, CCDC71L, DIAPH3, ELOVL4, EXT1, GLRA1, GPR88, JADE2, KLC1, LBH, MLIP, NEUROD2, PGAM1, PITPNM2, PPP4R4, PRKCB, SHISA9, SIRPA, ZWILCH

Column: Table_4.XLSX-Neuronal_cell_type_specific-Unnamed_84
Caption: (Voineagu et al., 2011; Werling et al., 2016; Figure 2A, Supplementary Figure 3, and **Supplementary Table 4**)  Click here for additional data file
Genes (24): APLP2, B2M, CCDC88A, DIO3, DYNLT3, ELL2, EMC9, GRIK3, KCNH7, KCTD8, KIF4A, LRP5, MTCH1, NKAIN2, PCDH11Y, PYGO1, RAPH1, SERTAD4, SLC2A13, SLC44A5, SLC7A14, SV2A, TMEM59L, UNC80

Column: Table_4.XLSX-Neuronal_cell_type_specific-Unnamed_85
Caption: (Voineagu et al., 2011; Werling et al., 2016; Figure 2A, Supplementary Figure 3, and **Supplementary Table 4**)  Click here for additional data file
Genes (25): AACS, AFDN, ANKRD29, CALN1, CAP2, CCDC85B, DAAM1, DLGAP4, EME2, ENOX1, GRM2, IRAG2, KCNAB2, KCNV1, KIF23, NTNG1, PLP1, RALYL, SLC6A1, SORBS2, SSTR1, SYT3, THRB, TSTD2, ZBTB18

Column: Table_4.XLSX-Neuronal_cell_type_specific-Unnamed_86
Caption: (Voineagu et al., 2011; Werling et al., 2016; Figure 2A, Supplementary Figure 3, and **Supplementary Table 4**)  Click here for additional data file
Genes (23): APBA1, ATP1A3, CDH9, CUL7, DAB1, DOC2B, ENTPD3, EPHA6, GPD1L, GRIN2A, GRM8, KCNIP4, KIF5A, LINGO2, LY6H, MAP6D1, PIK3R2, REPS2, RGS4, ST8SIA4, TACC1, TUBG2, XPR1

Column: Table_4.XLSX-Neuronal_cell_type_specific-Unnamed_87
Caption: (Voineagu et al., 2011; Werling et al., 2016; Figure 2A, Supplementary Figure 3, and **Supplementary Table 4**)  Click here for additional data file
Genes (24): AK5, ATP8A2, CACNA1G, CDK14, CNIH3, CNTNAP5, CSGALNACT1, DOCK4, EPB41L1, GSG1L, HAGH, IDS, LRRC3B, MGAT4A, MYBPC1, NAP1L2, NAPB, POLR3A, RIT2, RPS6KA2, SNAI2, SYP, TOM1L2, ZBTB2

Column: Table_4.XLSX-Neuronal_cell_type_specific-Unnamed_88
Caption: (Voineagu et al., 2011; Werling et al., 2016; Figure 2A, Supplementary Figure 3, and **Supplementary Table 4**)  Click here for additional data file
Genes (23): AK5, BDH1, BMAL1, BRMS1L, DOC2A, DPF1, EVL, GRID2, HIVEP1, HMGB3, KAT6B, MBNL2, NIPAL3, PEBP1, PRKCB, QTMAN, SEMA3C, SLC17A7, SPARCL1, TMEM38A, TUBB, YEATS2, ZMAT4

Column: Table_4.XLSX-Neuronal_cell_type_specific-Unnamed_89
Caption: (Voineagu et al., 2011; Werling et al., 2016; Figure 2A, Supplementary Figure 3, and **Supplementary Table 4**)  Click here for additional data file
Genes (22): ANKRD45, AP2A2, APLP1, ARL10, CDH12, CORO1A, CST3, DPYD, EML2, F2R, FAIM2, HBQ1, HS3ST2, KCNIP3, LPIN1, LRP12, NME5, POLR1D, SEC14L2, SGCZ, SLC7A14, SNCA

Column: Table_4.XLSX-Neuronal_cell_type_specific-Unnamed_90
Caption: (Voineagu et al., 2011; Werling et al., 2016; Figure 2A, Supplementary Figure 3, and **Supplementary Table 4**)  Click here for additional data file
Genes (23): ATP6V1A, CDH6, CHRM2, CNTN5, CNTNAP1, DRD5, FAM117B, FAM20C, FZD7, GABRB2, GAP43, HKDC1, KCNH1, KLHL35, LRRC42, RASL11B, RBMS3, SCN1A, SPOCK3, TPPP, TRHR, ZBTB4, ZNF483

Column: Table_4.XLSX-Neuronal_cell_type_specific-Unnamed_91
Caption: (Voineagu et al., 2011; Werling et al., 2016; Figure 2A, Supplementary Figure 3, and **Supplementary Table 4**)  Click here for additional data file
Genes (21): CFL1, CHRNA4, DNAJB5, DSCAML1, FAM216A, HS3ST2, HTR6, IGSF11, KBTBD3, MAP1A, MED13L, MT3, NIPAL2, NRG1, NSF, PAK3, SCUBE1, SGPP2, SLC32A1, USP6NL, ZBTB16

Column: Table_4.XLSX-Neuronal_cell_type_specific-Unnamed_92
Caption: (Voineagu et al., 2011; Werling et al., 2016; Figure 2A, Supplementary Figure 3, and **Supplementary Table 4**)  Click here for additional data file
Genes (19): ATP1A3, BEX2, CNTN1, CNTNAP1, COBL, DBNDD2, DTNBP1, GABRB2, GNG2, HTR1F, KDM2B, MAML3, MED13L, MINDY2, NR3C1, POLR3A, RRP1B, TAFA2, WASF1

Column: Table_4.XLSX-Neuronal_cell_type_specific-Unnamed_93
Caption: (Voineagu et al., 2011; Werling et al., 2016; Figure 2A, Supplementary Figure 3, and **Supplementary Table 4**)  Click here for additional data file
Genes (18): ATP6AP1, CACNA1G, COPS7A, DDX21, DTWD1, FGF11, GNG4, GNG7, HTR2A, MAP2, PNPO, PPIA, RELN, SLC35F2, SLC39A10, SNX7, SYNGR3, TMEM130

Column: Table_4.XLSX-Neuronal_cell_type_specific-Unnamed_94
Caption: (Voineagu et al., 2011; Werling et al., 2016; Figure 2A, Supplementary Figure 3, and **Supplementary Table 4**)  Click here for additional data file
Genes (19): ANKRD44, C8orf34, CALB1, DUSP4, FAM117B, FGF18, GALNT17, HLF, IGSF21, KLF9, LDB2, NEDD4L, OCIAD1, RPS6KA6, RTN4RL1, SCN3B, SLC4A4, SUMO3, TAPBP

Column: Table_4.XLSX-Neuronal_cell_type_specific-Unnamed_95
Caption: (Voineagu et al., 2011; Werling et al., 2016; Figure 2A, Supplementary Figure 3, and **Supplementary Table 4**)  Click here for additional data file
Genes (18): AAK1, ARAP2, ATP6V0E2, COA7, DPF1, EFCAB6, FLOT1, GAP43, IGSF9, KCNMA1, LUZP2, MAPK4, NSD1, R3HDM2, RNF128, SRC, SYT4, ZNF385B

Column: Table_4.XLSX-Neuronal_cell_type_specific-Unnamed_96
Caption: (Voineagu et al., 2011; Werling et al., 2016; Figure 2A, Supplementary Figure 3, and **Supplementary Table 4**)  Click here for additional data file
Genes (16): CHST10, COLGALT2, EFR3A, FLRT3, FTH1, IL12A, LINGO2, MAPK10, MSRA, NCALD, PARP6, RASGEF1A, RYR2, SFMBT1, SPRYD3, SYNGR1

Column: Table_4.XLSX-Neuronal_cell_type_specific-Unnamed_97
Caption: (Voineagu et al., 2011; Werling et al., 2016; Figure 2A, Supplementary Figure 3, and **Supplementary Table 4**)  Click here for additional data file
Genes (15): AGT, BRD1, EID1, FOXRED2, GDAP1L1, GRIA4, HEPACAM, IL1RAPL1, LDHA, PCSK2, SLC7A8, SPOCK1, SPTB, ST6GAL1, TPI1

Column: Table_4.XLSX-Neuronal_cell_type_specific-Unnamed_98
Caption: (Voineagu et al., 2011; Werling et al., 2016; Figure 2A, Supplementary Figure 3, and **Supplementary Table 4**)  Click here for additional data file
Genes (10): ATP2B1, ELK1, FRMD7, IL1RAPL2, KIRREL3, NSF, NTNG1, SCG2, SCN1A, SLC4A4

Column: Table_4.XLSX-Neuronal_cell_type_specific-Unnamed_99
Caption: (Voineagu et al., 2011; Werling et al., 2016; Figure 2A, Supplementary Figure 3, and **Supplementary Table 4**)  Click here for additional data file
Genes (10): ABI1, ANO3, EPHA6, ERC2, FBXO2, FSTL5, ILDR2, PRKAR1B, SNCB, STEAP2

Column: Table_4.XLSX-Neuronal_cell_type_specific-Unnamed_100
Caption: (Voineagu et al., 2011; Werling et al., 2016; Figure 2A, Supplementary Figure 3, and **Supplementary Table 4**)  Click here for additional data file
Genes (7): ACTB, DLGAP2, EPHA3, EPHB2, ISLR2, SERPINI1, YWHAZ

Column: Table_4.XLSX-Neuronal_cell_type_specific-Unnamed_101
Caption: (Voineagu et al., 2011; Werling et al., 2016; Figure 2A, Supplementary Figure 3, and **Supplementary Table 4**)  Click here for additional data file
Genes (7): CAMKV, ETV1, GAD1, JOSD1, NPTXR, PREPL, TOX

Column: Table_4.XLSX-Neuronal_cell_type_specific-Unnamed_102
Caption: (Voineagu et al., 2011; Werling et al., 2016; Figure 2A, Supplementary Figure 3, and **Supplementary Table 4**)  Click here for additional data file
Genes (8): ATP6V1B2, CADM3, EVC2, FXYD7, GAD2, KAZALD1, ST6GALNAC5, UNC5C

Column: Table_4.XLSX-Neuronal_cell_type_specific-Unnamed_103
Caption: (Voineagu et al., 2011; Werling et al., 2016; Figure 2A, Supplementary Figure 3, and **Supplementary Table 4**)  Click here for additional data file
Genes (8): APP, CASTOR2, CDK5R1, CSMD3, FAAH, KCNH1, TIAM1, UQCRH

Column: Table_4.XLSX-Neuronal_cell_type_specific-Unnamed_104
Caption: (Voineagu et al., 2011; Werling et al., 2016; Figure 2A, Supplementary Figure 3, and **Supplementary Table 4**)  Click here for additional data file
Genes (8): APLP2, CACNA1E, CPE, DSCAML1, GFPT2, KCNH4, RAMAC, SEMA3C

Column: Table_4.XLSX-Neuronal_cell_type_specific-Unnamed_105
Caption: (Voineagu et al., 2011; Werling et al., 2016; Figure 2A, Supplementary Figure 3, and **Supplementary Table 4**)  Click here for additional data file
Genes (8): C1QTNF12, GIPC2, KCNH5, KCTD16, MDH1, MTUS2, RHBDD2, SLC4A10

Column: Table_4.XLSX-Neuronal_cell_type_specific-Unnamed_106
Caption: (Voineagu et al., 2011; Werling et al., 2016; Figure 2A, Supplementary Figure 3, and **Supplementary Table 4**)  Click here for additional data file
Genes (8): CAMK2A, GLDN, KCNH7, MIMS2, PNMA2, RAB6B, REEP5, SYT1

Column: Table_4.XLSX-Neuronal_cell_type_specific-Unnamed_107
Caption: (Voineagu et al., 2011; Werling et al., 2016; Figure 2A, Supplementary Figure 3, and **Supplementary Table 4**)  Click here for additional data file
Genes (8): GNAS, GUCY1A2, INPP4B, KCNJ11, NSG2, SERINC3, SINHCAF, ZNF804A

Column: Table_4.XLSX-Neuronal_cell_type_specific-Unnamed_108
Caption: (Voineagu et al., 2011; Werling et al., 2016; Figure 2A, Supplementary Figure 3, and **Supplementary Table 4**)  Click here for additional data file
Genes (8): DGKB, GNG4, KCNJ9, KLC1, NPTXR, PCMT1, RIPOR1, SHISA9

Column: Table_4.XLSX-Neuronal_cell_type_specific-Unnamed_109
Caption: (Voineagu et al., 2011; Werling et al., 2016; Figure 2A, Supplementary Figure 3, and **Supplementary Table 4**)  Click here for additional data file
Genes (8): FAT4, GNL1, ITM2B, KCNK4, MAN1A1, NRG1, SCN2B, SLC22A17

Column: Table_4.XLSX-Neuronal_cell_type_specific-Unnamed_110
Caption: (Voineagu et al., 2011; Werling et al., 2016; Figure 2A, Supplementary Figure 3, and **Supplementary Table 4**)  Click here for additional data file
Genes (8): ABLIM3, CELF4, CLSTN3, FBN1, GNL3L, KCNS1, PID1, PRKCB

Column: Table_4.XLSX-Neuronal_cell_type_specific-Unnamed_111
Caption: (Voineagu et al., 2011; Werling et al., 2016; Figure 2A, Supplementary Figure 3, and **Supplementary Table 4**)  Click here for additional data file
Genes (8): BASP1, CHSY3, FBN2, GOT2, KCNT1, NETO1, NRIP3, PPIA

Column: Table_4.XLSX-Neuronal_cell_type_specific-Unnamed_112
Caption: (Voineagu et al., 2011; Werling et al., 2016; Figure 2A, Supplementary Figure 3, and **Supplementary Table 4**)  Click here for additional data file
Genes (8): CHGA, FGF10, GPR176, ITM2B, KCNT2, NEUROD1, SEMA6D, TMEM132D

Column: Table_4.XLSX-Neuronal_cell_type_specific-Unnamed_113
Caption: (Voineagu et al., 2011; Werling et al., 2016; Figure 2A, Supplementary Figure 3, and **Supplementary Table 4**)  Click here for additional data file
Genes (8): ATP5MJ, CNTNAP4, FRAS1, GABBR2, GPR3, GRM5, KIFC2, VEGFD

Column: Table_4.XLSX-Neuronal_cell_type_specific-Unnamed_114
Caption: (Voineagu et al., 2011; Werling et al., 2016; Figure 2A, Supplementary Figure 3, and **Supplementary Table 4**)  Click here for additional data file
Genes (8): FBXW7, FKBP5, GPR12, GRIA4, KIRREL3, KLHDC8A, REEP5, SPARCL1

Column: Table_4.XLSX-Neuronal_cell_type_specific-Unnamed_115
Caption: (Voineagu et al., 2011; Werling et al., 2016; Figure 2A, Supplementary Figure 3, and **Supplementary Table 4**)  Click here for additional data file
Genes (7): ATP6V0B, CACNA2D3, FNDC4, GRIK1, KLHL1, PACSIN1, SEZ6L2

Column: Table_4.XLSX-Neuronal_cell_type_specific-Unnamed_116
Caption: (Voineagu et al., 2011; Werling et al., 2016; Figure 2A, Supplementary Figure 3, and **Supplementary Table 4**)  Click here for additional data file
Genes (7): BCL11B, FOXO6, GRIK2, GRM7, KLHL40, PCMT1, VDAC1

Column: Table_4.XLSX-Neuronal_cell_type_specific-Unnamed_117
Caption: (Voineagu et al., 2011; Werling et al., 2016; Figure 2A, Supplementary Figure 3, and **Supplementary Table 4**)  Click here for additional data file
Genes (7): CLTC, FRAS1, GAD1, GRIP1, KRT12, PHYHIP, PTPRN2

Column: Table_4.XLSX-Neuronal_cell_type_specific-Unnamed_118
Caption: (Voineagu et al., 2011; Werling et al., 2016; Figure 2A, Supplementary Figure 3, and **Supplementary Table 4**)  Click here for additional data file
Genes (7): EPHA4, GABBR1, GABRA1, GRPR, LARS2, MDH1, SEMA3A

Column: Table_4.XLSX-Neuronal_cell_type_specific-Unnamed_119
Caption: (Voineagu et al., 2011; Werling et al., 2016; Figure 2A, Supplementary Figure 3, and **Supplementary Table 4**)  Click here for additional data file
Genes (7): GABRA5, GNAS, HDAC6, LPCAT4, PPFIA2, SERINC3, SHANK2

Column: Table_4.XLSX-Neuronal_cell_type_specific-Unnamed_120
Caption: (Voineagu et al., 2011; Werling et al., 2016; Figure 2A, Supplementary Figure 3, and **Supplementary Table 4**)  Click here for additional data file
Genes (7): AFF3, BEX4, GAL3ST3, GHITM, HDAC9, LRRK2, SLC8A1

Column: Table_4.XLSX-Neuronal_cell_type_specific-Unnamed_121
Caption: (Voineagu et al., 2011; Werling et al., 2016; Figure 2A, Supplementary Figure 3, and **Supplementary Table 4**)  Click here for additional data file
Genes (7): ACTB, GALNT16, GPR22, GRIA3, HEXIM2, LSM11, UQCRH

Column: Table_4.XLSX-Neuronal_cell_type_specific-Unnamed_122
Caption: (Voineagu et al., 2011; Werling et al., 2016; Figure 2A, Supplementary Figure 3, and **Supplementary Table 4**)  Click here for additional data file
Genes (7): GALNT3, HMGA1, MAPK11, PTPRR, RUNX1T1, STMN3, SULT4A1

Column: Table_4.XLSX-Neuronal_cell_type_specific-Unnamed_123
Caption: (Voineagu et al., 2011; Werling et al., 2016; Figure 2A, Supplementary Figure 3, and **Supplementary Table 4**)  Click here for additional data file
Genes (7): GAREM1, GFRA2, GRIN1, HMGB3, MAPK12, MCTP1, RAB6B

Column: Table_4.XLSX-Neuronal_cell_type_specific-Unnamed_124
Caption: (Voineagu et al., 2011; Werling et al., 2016; Figure 2A, Supplementary Figure 3, and **Supplementary Table 4**)  Click here for additional data file
Genes (7): HMGCLL1, MAT2B, PDP1, PTPRK, RUVBL1, SPARCL1, TMEM178B

Column: Table_4.XLSX-Neuronal_cell_type_specific-Unnamed_125
Caption: (Voineagu et al., 2011; Werling et al., 2016; Figure 2A, Supplementary Figure 3, and **Supplementary Table 4**)  Click here for additional data file
Genes (7): AJM1, ATP2B3, HECW1, HRH2, MCTP1, RHBDD2, SYT11

Column: Table_4.XLSX-Neuronal_cell_type_specific-Unnamed_126
Caption: (Voineagu et al., 2011; Werling et al., 2016; Figure 2A, Supplementary Figure 3, and **Supplementary Table 4**)  Click here for additional data file
Genes (7): BEX4, GNAQ, HTR2C, MEDAG, RSPO2, SPTBN4, TUBA1A

Column: Table_4.XLSX-Neuronal_cell_type_specific-Unnamed_127
Caption: (Voineagu et al., 2011; Werling et al., 2016; Figure 2A, Supplementary Figure 3, and **Supplementary Table 4**)  Click here for additional data file
Genes (7): ARHGDIG, GPD2, HTR3A, LY6H, MEF2C, RASGEF1A, ZNF804B

Column: Table_4.XLSX-Neuronal_cell_type_specific-Unnamed_128
Caption: (Voineagu et al., 2011; Werling et al., 2016; Figure 2A, Supplementary Figure 3, and **Supplementary Table 4**)  Click here for additional data file
Genes (7): DAB1, EGR3, GPR151, HTR5A, KIF1A, MGAT4C, NPTXR

Column: Table_4.XLSX-Neuronal_cell_type_specific-Unnamed_129
Caption: (Voineagu et al., 2011; Werling et al., 2016; Figure 2A, Supplementary Figure 3, and **Supplementary Table 4**)  Click here for additional data file
Genes (7): GPR161, GRIN1, IGLON5, MGST3, SLC22A17, SLC39A10, VWA5A

Column: Table_4.XLSX-Neuronal_cell_type_specific-Unnamed_130
Caption: (Voineagu et al., 2011; Werling et al., 2016; Figure 2A, Supplementary Figure 3, and **Supplementary Table 4**)  Click here for additional data file
Genes (7): CAMK2B, CX3CL1, GPR25, IGSF10, MYH3, SULT4A1, SYT11

Column: Table_4.XLSX-Neuronal_cell_type_specific-Unnamed_131
Caption: (Voineagu et al., 2011; Werling et al., 2016; Figure 2A, Supplementary Figure 3, and **Supplementary Table 4**)  Click here for additional data file
Genes (7): CAMK2B, CRMP1, GPR39, IGSF3, MYL4, PTPRN, RIMS1

Column: Table_4.XLSX-Neuronal_cell_type_specific-Unnamed_132
Caption: (Voineagu et al., 2011; Werling et al., 2016; Figure 2A, Supplementary Figure 3, and **Supplementary Table 4**)  Click here for additional data file
Genes (7): ACTG1, GPR45, IMPACT, MRTFB, MYRIP, SCN1A, SV2B

Column: Table_4.XLSX-Neuronal_cell_type_specific-Unnamed_133
Caption: (Voineagu et al., 2011; Werling et al., 2016; Figure 2A, Supplementary Figure 3, and **Supplementary Table 4**)  Click here for additional data file
Genes (7): ARL6IP5, DIRAS2, FBXO7, GPR63, ISOC1, KCNB2, NECAB3

Column: Table_4.XLSX-Neuronal_cell_type_specific-Unnamed_134
Caption: (Voineagu et al., 2011; Werling et al., 2016; Figure 2A, Supplementary Figure 3, and **Supplementary Table 4**)  Click here for additional data file
Genes (7): HPCAL4, ITGA3, NEGR1, PCDH7, SUB1, SV2B, TAMALIN

Column: Table_4.XLSX-Neuronal_cell_type_specific-Unnamed_135
Caption: (Voineagu et al., 2011; Werling et al., 2016; Figure 2A, Supplementary Figure 3, and **Supplementary Table 4**)  Click here for additional data file
Genes (7): CBLN4, GPC6, GREM1, KCNA3, KIF3A, NEU2, YWHAZ

Column: Table_4.XLSX-Neuronal_cell_type_specific-Unnamed_136
Caption: (Voineagu et al., 2011; Werling et al., 2016; Figure 2A, Supplementary Figure 3, and **Supplementary Table 4**)  Click here for additional data file
Genes (7): ATP5MJ, BSG, FABP3, FLRT2, GRID1, KCNC1, NKIRAS1

Column: Table_4.XLSX-Neuronal_cell_type_specific-Unnamed_137
Caption: (Voineagu et al., 2011; Werling et al., 2016; Figure 2A, Supplementary Figure 3, and **Supplementary Table 4**)  Click here for additional data file
Genes (7): ATP5F1B, CAMK2N1, GRIA1, GRIN2A, KCND3, NKX3-1, PFKP

Column: Table_4.XLSX-Neuronal_cell_type_specific-Unnamed_138
Caption: (Voineagu et al., 2011; Werling et al., 2016; Figure 2A, Supplementary Figure 3, and **Supplementary Table 4**)  Click here for additional data file
Genes (6): BASP1, DYNC1H1, GRINA, KCNH2, NME1, TBR1

Column: Table_4.XLSX-Neuronal_cell_type_specific-Unnamed_139
Caption: (Voineagu et al., 2011; Werling et al., 2016; Figure 2A, Supplementary Figure 3, and **Supplementary Table 4**)  Click here for additional data file
Genes (6): EPHA3, GSE1, KCNIP1, NMNAT3, PRKAR1B, TSC22D1

Column: Table_4.XLSX-Neuronal_cell_type_specific-Unnamed_140
Caption: (Voineagu et al., 2011; Werling et al., 2016; Figure 2A, Supplementary Figure 3, and **Supplementary Table 4**)  Click here for additional data file
Genes (6): APLP1, HLA-DMA, KALRN, KCNMB2, NPNT, TUBA4A

Column: Table_4.XLSX-Neuronal_cell_type_specific-Unnamed_141
Caption: (Voineagu et al., 2011; Werling et al., 2016; Figure 2A, Supplementary Figure 3, and **Supplementary Table 4**)  Click here for additional data file
Genes (6): APLP2, HAS3, KCTD6, NRXN3, NTN5, TUBB

Column: Table_4.XLSX-Neuronal_cell_type_specific-Unnamed_142
Caption: (Voineagu et al., 2011; Werling et al., 2016; Figure 2A, Supplementary Figure 3, and **Supplementary Table 4**)  Click here for additional data file
Genes (6): ATP6V0A1, BRK1, DYNC1I1, HECTD2, KCTD8, NTSR1

Column: Table_4.XLSX-Neuronal_cell_type_specific-Unnamed_143
Caption: (Voineagu et al., 2011; Werling et al., 2016; Figure 2A, Supplementary Figure 3, and **Supplementary Table 4**)  Click here for additional data file
Genes (6): GPR6, HINT1, HS6ST3, KLHDC2, MTCH1, NUMB

Column: Table_4.XLSX-Neuronal_cell_type_specific-Unnamed_144
Caption: (Voineagu et al., 2011; Werling et al., 2016; Figure 2A, Supplementary Figure 3, and **Supplementary Table 4**)  Click here for additional data file
Genes (6): ATP6AP1, HINT1, HTR4, KLHL29, NXPH3, SYP

Column: Table_4.XLSX-Neuronal_cell_type_specific-Unnamed_145
Caption: (Voineagu et al., 2011; Werling et al., 2016; Figure 2A, Supplementary Figure 3, and **Supplementary Table 4**)  Click here for additional data file
Genes (6): HUNK, KLHL32, OCM2, PJA2, RASL10A, SNX3

Column: Table_4.XLSX-Neuronal_cell_type_specific-Unnamed_146
Caption: (Voineagu et al., 2011; Werling et al., 2016; Figure 2A, Supplementary Figure 3, and **Supplementary Table 4**)  Click here for additional data file
Genes (6): ATP2A2, IDO2, KRT73, MEF2C, NTF3, OPN3

Column: Table_4.XLSX-Neuronal_cell_type_specific-Unnamed_147
Caption: (Voineagu et al., 2011; Werling et al., 2016; Figure 2A, Supplementary Figure 3, and **Supplementary Table 4**)  Click here for additional data file
Genes (6): IFNGR2, KIAA1549L, KIF1A, LANCL3, OLFM3, OPRK1

Column: Table_4.XLSX-Neuronal_cell_type_specific-Unnamed_148
Caption: (Voineagu et al., 2011; Werling et al., 2016; Figure 2A, Supplementary Figure 3, and **Supplementary Table 4**)  Click here for additional data file
Genes (6): INSL5, LDOC1, LY6E, OSBP2, PAK6, SYN1

Column: Table_4.XLSX-Neuronal_cell_type_specific-Unnamed_149
Caption: (Voineagu et al., 2011; Werling et al., 2016; Figure 2A, Supplementary Figure 3, and **Supplementary Table 4**)  Click here for additional data file
Genes (6): CAMK2B, HECW1, IRAK1BP1, LHFPL5, OSBPL1A, PLPPR4

Column: Table_4.XLSX-Neuronal_cell_type_specific-Unnamed_150
Caption: (Voineagu et al., 2011; Werling et al., 2016; Figure 2A, Supplementary Figure 3, and **Supplementary Table 4**)  Click here for additional data file
Genes (6): ADD2, GABRB2, ITGBL1, LIG1, OTUD3, SKP1

Column: Table_4.XLSX-Neuronal_cell_type_specific-Unnamed_151
Caption: (Voineagu et al., 2011; Werling et al., 2016; Figure 2A, Supplementary Figure 3, and **Supplementary Table 4**)  Click here for additional data file
Genes (6): JPH1, LIMK1, OVOL2, PPP3CB, PRMT8, TAGLN3

Column: Table_4.XLSX-Neuronal_cell_type_specific-Unnamed_152
Caption: (Voineagu et al., 2011; Werling et al., 2016; Figure 2A, Supplementary Figure 3, and **Supplementary Table 4**)  Click here for additional data file
Genes (6): ADCY1, JPH4, LRP12, NRN1, PACS1, TMEM130

Column: Table_4.XLSX-Neuronal_cell_type_specific-Unnamed_153
Caption: (Voineagu et al., 2011; Werling et al., 2016; Figure 2A, Supplementary Figure 3, and **Supplementary Table 4**)  Click here for additional data file
Genes (6): ATP5F1B, HSPA8, KBTBD11, LMO3, LYPD6, PAK1

Column: Table_4.XLSX-Neuronal_cell_type_specific-Unnamed_154
Caption: (Voineagu et al., 2011; Werling et al., 2016; Figure 2A, Supplementary Figure 3, and **Supplementary Table 4**)  Click here for additional data file
Genes (6): BSN, KCNA4, LYSMD4, PAK5, SLC6A17, TSPYL1

Column: Table_4.XLSX-Neuronal_cell_type_specific-Unnamed_155
Caption: (Voineagu et al., 2011; Werling et al., 2016; Figure 2A, Supplementary Figure 3, and **Supplementary Table 4**)  Click here for additional data file
Genes (6): KCNB2, MAGED2, PCDH7, SCN2A, SEC62, SYT16

Column: Table_4.XLSX-Neuronal_cell_type_specific-Unnamed_156
Caption: (Voineagu et al., 2011; Werling et al., 2016; Figure 2A, Supplementary Figure 3, and **Supplementary Table 4**)  Click here for additional data file
Genes (6): CRMP1, KCNG2, LYNX1, MAGEE1, PCP4, UNC5D

Column: Table_4.XLSX-Neuronal_cell_type_specific-Unnamed_157
Caption: (Voineagu et al., 2011; Werling et al., 2016; Figure 2A, Supplementary Figure 3, and **Supplementary Table 4**)  Click here for additional data file
Genes (6): CAMK2N1, ITPKA, KCNQ3, MAGI1, PCSK5, SLC12A5

Column: Table_4.XLSX-Neuronal_cell_type_specific-Unnamed_158
Caption: (Voineagu et al., 2011; Werling et al., 2016; Figure 2A, Supplementary Figure 3, and **Supplementary Table 4**)  Click here for additional data file
Genes (6): B4GAT1, CDC42, CYFIP2, KLF16, MAP3K9, PDE1B

Column: Table_4.XLSX-Neuronal_cell_type_specific-Unnamed_159
Caption: (Voineagu et al., 2011; Werling et al., 2016; Figure 2A, Supplementary Figure 3, and **Supplementary Table 4**)  Click here for additional data file
Genes (6): C1QTNF4, KLHL22, MAP7D2, PDE8B, SPOCK1, USP11
